Paper: PMC6587174
Gene lists read by software from the paper's tables and supplementary files (Rummagene). Names were converted to human gene symbols, whatever the organism studied; row order is not kept.

Column: thnov09p3485.nxml--Gene
Caption: Based on the above results, several potential targets were selected for further investigation, including HER**2**  The alterations of RTK/RAS/RAF/PI3K/AKT and WNT signaling pathways of twelve PDX modelsEGFRERBB2ERBB3ERBB4FGF10FGF14FGFR2FGFR1KRASPDGFRAPIK3CAAPCCCND2FBXW7JUNMYCTCLF7L2
Genes (16): APC CCND2 EGFR ERBB2 ERBB3 ERBB4 FBXW7 FGF10 FGF14 FGFR1 FGFR2 JUN KRAS MYC PDGFRA PIK3CA
